Gene lists read by software from the paper's tables and supplementary files (Rummagene). Names were converted to human gene symbols, whatever the organism studied; row order is not kept.

Genes (6): BAG6, C6orf47, CLIC1, GPANK1, MSH5, PRB3
Column: 12917_2022_Article_3261.nxml--Parameters
Caption: chloride of different water samples in the aquariums of the experimental fish groups (Table **1**)  Physicochemical parameters (mean ± SE) of water in experimental Oreochromis niloticus groupsG1G2G3G4G5G6G7Permissible limits

Paper: PMC9063350
